Paper: PMC5425117
Gene lists read by software from the paper's tables and supplementary files (Rummagene). Names were converted to human gene symbols, whatever the organism studied; row order is not kept.

Column: aging-09-1096-s002.xlsx-Venn_genes-Elements_only_in_Young
Caption: genes involved in muscle protein metabolism are blue. The Venn Diagram (F) shows transcripts (**Supplemental Table 2**)
Genes (1771): RFLNB, CYTH2, MYPN, ARG2, CCDC77, ACHE, TGFB3, CPT1A, QSOX2, ALDH18A1, NEO1, ZNF598, LRRC66, KLHL27, FOXRED2, DHCR24, RRAD, SDAD1, HEY1, ELF1, CAST, ALDH1A1, U2SURP, ZPR1, ATF1, HENMT1, ENTPD4, SUV39H2, IPPK, TET3, NFIA, SLMAP, SLC31A1, ZNF577, SNAPC1, ZNF273, CCDC28A, TNPO1, MARK1, NR2C2AP, SMO, FKBP5, NEIL2, NME1-NME2, PPIA, RAD23B, VCL, BAZ1A, MAP3K14, PHF7, FAM78A, FGF6, CEP85, RCN1, MIB1, PTPRS, PRIM1, SLF1, CMPK2, SOAT1, EDC4, KLHL38, GANC, CASKIN1, BBS9, HLF, LIMA1, LGR4, EMC8, GPI, ATG101, WIPI1, RGS9BP, RANBP1, HBEGF, MARCKSL1, PTER, CYB5D2, ARRDC4, TNFRSF21, TUBGCP5, PBDC1, CELF2, PIP5K1B, SNED1, GALM, MTSS1, POLR1F, SLC2A4, BATF2, ZDHHC17, SYNJ2, THBD, RHOG, FADS2, NEDD4, ZNF618, PBXIP1, AKIRIN1, FRMD8, ATXN7L3, MARS2, CKAP5, NOCT, KIF21A, GAR1, SIGMAR1, NTF4, TRAPPC14, AFF1, UPP1, WNK2, SLC8B1, PTTG1IP, SLIT2, TTC32, ACBD4, DMWD, CHRDL2, ATP1B1, PARP15, GIPC2, RBM10, KLHL18, SRSF3, NAT10, ZMYM3, ARPP19, PLBD2, ARPC5L, TRIM55, LRFN3, JAZF1, MAP7D3, DUSP10, TKT, ANGPTL2, PAN2, UBASH3B, KCNC4, KRT31, TMEM165, IST1, FRMPD1, PRELID3B, GPATCH8, GREB1, ZBTB38, IPMK, SRSF2, FGF13, PRPF3, POMT1, ERI2, CHMP4B, SMOC1, OSBPL8, SPEN, POLR1G, HDAC9, ESR1, G2E3, SMIM29, TRIM66, ITGB2, DENND2B, ENPP5, TRIO, IAH1, IRAK2, LMO7, FBXO33, PCNA, DDX3X, GP1BA, SIK3, FRMD3, MEIS1, ARAP1, IRAK1, FAM222B, CDK4, UTP25, AKIRIN2, SEC24D, NAA50, MED22, GIT1, MAPKAPK2, ZCCHC10, RTL8B, ZDHHC2, CXCL14, TPD52L1, ATP9A, HNRNPLL, STK39, HEATR1, STK17B, PSMG3, PTPRE, MAPDA, TRIM47, RXRG, GLUL, ERCC6, B4GALT1, CEP112, HLCS, YWHAZ, GPC4, ZNF704, ABHD10, ZBTB42, SERPINH1, ZYX, PRRT4, SRPK2, PDP1, BACE2, SSBP2, FBXO45, BLTP1, PPP2CA, SHQ1, ATF7IP, TUBE1, FMNL2, WDR55, ARL17B, TCOF1, NIP7, CHRNG, DYNLT3, CHRNA5, RAB30, NOP56, ST6GAL1, CTPS2, ASB16, CASKIN2, HSPE1-MOB4, GNA12, SBDS, MEGF10, MFAP3L, CD63, LRRFIP1, IFT81, MEMO1, VIPR2, EIF2B4, NAV3, FANCM, TSHZ1, TMEM183A, KLHDC8B, E2F3, NSMCE4A, PLAA, DGKZ, TXNDC5, AGTRAP, PRKCQ, PAICS, KLF6, TRAPPC11, CMKLR1, ZNF326, ZNF658, CYFIP2, DUSP19, CLIC4, PICALM, OTUD6B, AMT, ARID5A, CD320, IER2, SGPP1, ARHGDIA, PACSIN2, INSIG1, TSPAN15, OSBPL6, SLC1A7, FAM219A, PPM1N, MPRIP, ZNF513, NEXN, POGLUT1, CD164, ACCS, THUMPD2, PILRB, MCC, RDH5, LYSET, MAEA, ZNF713, DYRK1A, ABCA7, RC3H1, ZNF710, TRIM25, GOLPH3L, DYNLL1, MPV17L, KLHL26, RPRD1B, NUMA1, UBAC2, AKR1C2, PLPP3, CDK14, CYP27A1, PITPNM2, XPO5, MCMBP, SLK, ANXA5, ZNF606, DHX34, PMM2, FARSA, DUSP16, ULK1, INTS13, MACO1, MAGI2, TSLIG3A, AKAP7, MAPRE2, TTLL12, TLE3, ZNF253, BRIX1, SLC46A3, SLC1A3, PRMT3, PTPN1, SMAD9, ARMCX4, DDN, ZNF410, LINGO4, LRRFIP2, SLC5A3, GTF3C2, MAPK7, KLHL24, LETM1, TCP1, TRIM52, ATP2B1, ART3, ARMCX3, BEST3, NMNAT3, MLXIPL, TIMM22, BLOC1S2, TPRG1, CSRNP1, WDR26, ITGA6, TUBB, DDX27, GART, PKNOX1, LRP2BP, PIWIL2, MDFIC, FAM110B, SIRAL2, SOCS6, MTHFD2, CLPTM1L, PLCL2, YRDC, HSPA13, C11orf24, ZNF112, SMARCD2, UGGT1, NSUN5, LSG1, CCDC180, URGCP, ACVR1, ATP11B, OSER1, CDC50A, MXRA5, ABHD4, MPPED2, CEACAM19, REXO2, ELK1, PXYLP1, RPF1, RBM12, MAPKAPK3, ARHGAP26, CNRIP1, CPEB3, TEAD3, MYORG, TENM4, NOP16, PITPNM1, ZMYND19, RAB5C, ZNF619, UTP14A, FMO2, MDN1, STRN3, TM6SF1, UBP1, PFDN2, BACH2, EXOC6, ZNF79, SLC36A4, RBM38, NAA60, ZNRF3, EIF4G2, DCAF4, SLC67A2, SOX4, SLC29A1, SEC31A, EFNB2, ZFAND2A, KDR, SPATS2, HOMER1, COA7, FZD4, ATP6V0E2, RMC1, GPCPD1, SOCS4, LCOR, MGLL, OSTC, MTERF3, PPP3R1, TICAM1, SERPINE2, SGMS2, WNT9A, PHACTR4, ARL5A, ARVCF, ARSG, ACACB, BCKDHB, NIPAL3, ARHGAP10, ZBTB7A, SEC14L1, PI4K2A, ECHDC2, CYP51A1, SPRY1, CLMN, SLC17A5, ITGA8, CDR2, KALRN, CCN5, PTDSS1, ABI1, RGN, GXYLT2, CASP7, FAM13B, RPN2, PSMD12, ARL8B, DNTTIP2, HPS3, SLC3A1, NT5DC1, GATAD2A, APOD, DLGAP4, ANGPT1, POLL, PLAU, PIP4P2, INTS6, UTP6, KIAA0513, HIF3A, AAGAB, SLC39A6, CD44, BMP1, KMO, EML1, ZNF33A, HACD3, CCDC112, KNTC1, DGKD, PLEKHM1, SLC25A44, P4HA1, EEF2KMT, CYRIB, UMAD1, H4C8, DEGS1, ASB11, LRP6, IGFBP5, OGFOD1, TFPI, PPP2R5A, FICD, NES, DERL2, TYW5, ZNF100, CCT3, ANKFY1, NME2, LARP1B, CRADD, CAPN15, ZNF662, ECHDC3, LRRN1, SIX1, TMEM182, WDR43, EPDR1, TRIM72, ABHD12, PGAM1, FBLIM1, ALKBH2, AQP7, VASP, RGS6, ANKRD35, DUSP26, SDHAF4, ZFHX4, DNAJB1, S100A11, LAPTM4B, SLC27A1, ZNF671, SSX2IP, DOT1L, UBQLN1, ASTN2, SENP8, RIPOR2, TP53, SCN4A, HDAC11, IARS1, PNPLA7, SLC29A2, MTBP, CHAC2, GABPB1, SEMA3C, TNFRSF10B, CYB5R2, NOLC1, TMEM140, UTS2, STRIP2, FAM13A, FGFR1, FAM131A, TIAM2, B3GAT3, LYSMD2, NOM1, PNCK, ALKBH8, CYP2J2, HSPB8, SYNE2, MAFB, MRAS, SH3RF1, PUS1, TRO, SLC38A12, LIG4, GRWD1, PPP4R2, HSPA9, WHAMM, ASAP3, INAFM2, TJP2, ZCCHC2, TRA2B, BRD4, IL1R1, MAPRE1, IFNGR1, RFX7, PPM1D, KIF22, OAT, WDR91, PKIG, H2AX, TRMT1, ELF2, FLNA, HOXA10, UXS1, CDC42SE1, MYADML2, GALNT2, USP47, SNPH, EXOC5, AZIN1, UGCG, NXPE3, ETFBKMT, SPAG9, DNAJC5, TGFBR3, GPD1, FCHSD2, NCKAP1, PLEKHN1, YPEL3, PALLD, RAB18, B3GALT6, NACC1, NAT9, SMAD1, CNST, LRRC59, SNAI3, DPM2, ZNF846, SACM1L, CYFIP1, DAPK3, VPS26C, MYL12A, NOP14, ZMIZ2, PGAM5, AKR1B15, FHL3, VOPP1, TEAD4, FAM168A, IWS1, DST, UQCC4, SLC25A20, MLEC, RTL6, LIMK1, TOGARAM1, APOL6, POLR1A, ARMCX5, CENPC, ATP8A1, PKD1L1, FNIP2, TBC1D22B, GNG7, AAK1, SHLD2, KDM5C, SLC12A2, EEA1, RAN, TRAF5, BRCA1, RPL7L1, NR3C2, SERTAD1, PCGF5, PPARD, DDX52, RASA4B, RNF149, CD68, RAB3GAP1, HOMER2, TASOR2, PKP2, UBE2D3, FBXO3, ABHD5, VAPA, PRPS1, PES1, DLG4, HSD17B12, TBC1D15, TMEFF1, CCND1, MBTD1, VCF1, ZNF429, CAPN6, BLOC1S6, CCDC102B, BIN3, B4GALT3, UBE2W, CLCC1, FNDC3B, CLEC16A, ZBED4, RASSF4, MYDGF, SPINDOC, AMY2B, WDR82, C11orf68, KREMEN1, YEATS2, APBA1, NANS, SHMT1, GADD45A, STAM, YWHAQ, UTP18, BGN, CTTN, OSMR, FAXDC2, TOMM22, RIGI, ZNF143, MED27, CTSB, SGCB, SH3KBP1, JARID2, WBP2, NR2F6, TFE3, RASSF8, HSP90AB1, MYRIP, LCP1, ARL6IP5, STK33, NOP2, ANKRD54, RAPH1, MKS1, HHATL, ABHD16A, MICAL3, PKD2L2, ATP7A, CYSTM1, PIK3C2B, AKR1C3, NOP58, SMURF1, ASB10, NCAPG2, SORBS1, TAGLN, LGI4, CPED1, SH2B3, NAB2, RABEP2, GAPVD1, SNX25, CARNMT1, H6PD, EEPD1, CIAPIN1, MAP3K7CL, CNOT9, CCNG2, CACNG6, RIMKLB, SLC25A25, ARHGAP19, PRKCI, BMPR2, BCL2L1, TMEM38B, AXIN1, ALG9, RIOK1, SLC15A4, LPIN2, MASP1, NPM1, MTRR, ITFG1, CRYZ, SLC35C1, CDV3, WDR90, RRBP1, MAPK6, OSGEP, TAF1B, STARD8, CHD7, ZNF470, XPO6, NAGPA, CHP1, GGT7, DHX15, SH3BP2, FERMT2, ACOX2, EXTL1, PHLPP2, RAB11FIP5, FAM227B, CCDC117, RAB1A, ZBTB21, RABGGTB, PIGW, SET, MARF1, HMGA1, KLF5, MMAA, PTRH2, TMEM237, ARFGAP3, PRDM2, MFSD12, MAMDC2, CMTM4, AK4, CYP4V2, ZBTB18, LIG3, EMILIN1, PPAN, CFAP46, SELENOI, KLC1, SUN2, KLF9, ABI2, TMEM94, DOK7, FBXO40, BCAR1, AGO2, SIDT2, FASTKD2, HIPK2, TCEAL8, GBA1, MRTO4, MAPK1IP1L, LMBR1, DDAH1, HNRNPH1, TPM4, STX3, ARHGAP17, SRSF7, CNOT12, JADE2, SORT1, ZBTB2, NUDT7, MVB12B, IL20RB, S100A6, NNMT, ZEB2, CTSC, IQCJ-SCHIP1, CHD4, GNPNAT1, SEC16B, SEMA4B, BCL7B, NR1D2, EIF6, GNG12, ZC3H8, TFDP2, DPF3, PEDS1-UBE2V1, TPPP, UBA2, AP5M1, HOXA9, PEBP4, PHYHIPL, LGALSL, ARHGAP23, CAMK2G, BYSL, MYLIP, RAB35, COQ7, ROCK2, RAB21, PLD6, ZDHHC18, HOXA3, B3GNT5, ELMOD1, PAK1IP1, VCP, LOXL2, ACP6, ZNF787, SLC3A2, SUSD6, TTLL11, DIMT1, ZNF584, SNX17, UBALD2, TBC1D23, TAX1BP3, UTP15, BZW1, CEP162, DNMBP, HABP2, NKX3-1, CROT, UBE2Z, SLCO5A1, MAP4K4, C2CD5, LTV1, RET, SLC4A4, SLC40A1, FUCA1, WBP1L, SMYD4, FOS, PRELID1, ORAI1, PLXNA1, HK2, PITX2, HTATIP2, MTCL3, ALPK3, NPC1, AKAP9, SUFU, HOXC6, SRXN1, KHK, ZFYVE26, CPT2, RIN1, KCNT1, DOK5, GAREM1, ELL2, B4GALT5, ZNF844, YWHAH, MID2, UBXN2A, POLR1C, RHEB, TGFBR1, GPAM, ABR, RNFT1, HSF4, ITGB1, RPGR, PPME1, GEN1, USP12, DAPK1, ANOS1, ZXDA, TNRC6B, DLG5, GNL2, MOSPD1, ZSCAN2, PPP2R5E, RPF2, PCSK6, PAPOLA, SERPINA5, PKNOX2, DDX31, SAMD14, PER1, UBE3A, RND3, ASAP1, SMG1, DMRTA1, MYOG, LARP6, MACROH2A2, LRRC3B, RMI1, LRRC25, PUS7, ZBTB48, CEP68, DRC4, HACD1, BBS4, TXNDC11, URB1, GMFB, CAV3, PGRMC2, IFT70A, PLPP7, CAMSAP1, CSNK1A1, STOM, FDFT1, TRIM45, KLHL7, IER3, CPT1B, STK35, CCT4, CRYM, TOM1, CLEC2B, NEMP1, ANKRD37, KLF11, RARA, YPEL2, PDE4D, PPIL1, ZNF593, ABCE1, NUPR1, PPIF, ADH1C, STRBP, MYO18A, BAZ2B, PPAT, FAM50B, IRS1, CSGALNACT2, SLC2A12, AGT, PXMP4, CHD1L, APLN, CALM2, UCP3, EEIG1, ZNF239, HLX, BMP2K, PHYKPL, CKAP4, GPATCH4, CYP1B1, SNTB1, PDGFRL, NPNT, TNFSF10, FAM184B, NMNAT1, WDR75, WRAP53, PLEKHH3, SH3GL1, NQO2, ZNF423, FGD6, WBP4, ZBTB49, PDGFB, TLN2, ADAMTS10, L3HYPDH, WDFY1, PACSIN3, GALC, ZNF473, L2HGDH, PARVA, PGBD3, RRN3, FNDC1, PFN2, ASXL2, LBR, GRIP2, KATNA1, SBNO2, GNA13, CLIP1, ATXN10, ABRA, WEE1, RANBP2, THAP8, FAM20B, CCT8, THAP2, NABP1, RTN3, GTF2E2, CX3CR1, LCLAT1, SCYL2, DCLK1, CTSF, RBM8A, SLC2A11, JPH2, GPATCH11, UBAP1L, WDR3, RNF146, TM2D2, SLC18A2, PDXP, ACSL3, CTBP2, MAT2A, RHOT1, MSANTD4, PUM3, GLMP, UVRAG, TAF5L, TET1, PSMA1, VMP1, PDGFRA, CRY1, SYNPO2, RASL12, PPP2CB, TMEM184A, DDR1, CYB5R5, INSR, PPP1R26, MICALL1, ANKRD17, BAHD1, CAPN2, DHRS3, EZR, MIX23, LRRD1, MGST2, POFUT4, CORO1C, FBXO32, TSPAN9, KIAA0408, MINDY1, PEA15, TMEM150A, COL11A2, PTK2, RFXAP, FAM177A1, SLC7A8, CHIC1, GABARAPL1, C1orf198, CELSR2, PSMD10, USP31, PTGR3, GNAI1, UIMC1, LAMP2, BCL7A, SIPA1L3, KRABD3, TRIM8, LRP12, HNRNPH3, POPDC2, SEH1L, TOR3A, IDH1, TAF4B, RNF38, PRUNE2, TWF1, NFKB2, LDLRAD4, PERP, PIK3CB, ZNF736, SLC35E4, WNK1, C2CD2L, INPP5F, FYCO1, RGMB, LCMT2, SGF29, BTG2, ERLIN1, PRR33, ZNF518B, SYTL3, SMYD5, CIART, MAMSTR, CTNNA1, CEP85L, SLC26A6, ACKR3, ETV5, SFMBT1, ACTR3B, IL6R, UBXN4, CASP3, MLLT3, DNAJC16, ACOT11, NUMBL, SPPL2B, PANK1, ADAMTS19, CDC42EP3, MEDAG, TMEM11, VPS37A, ALDH1B1, EXOSC4, PPRC1, PAK2, TIMM8A, DCAF15, SGCD, ITGA5, C8orf33, MYH8, DND1, CES2, MAPKBP1, ZMAT1, KCNA7, MLYCD, KBTBD2, ERRFI1, RACGAP1, ZNF146, DNAJB5, YES1, ZDHHC9, TRIP4, MEF2C, EFR3A, EMP1, MMADHC, DMPK, NUDT19, SLC35F5, PPP1R18, LRIG1, HEYL, NOB1, LPGAT1, ZFP36L1, HSPA8, SLC39A14, RNF128, LSM7, KLHL29, PITPNB, SLC66A1, DUS3L, B3GLCT, PDE8A, DKC1, ACSM5, RSL1D1, SCN3B, SRSF1, ZMYND8, ANKUB1, SEC61B, PDE4A, ZBTB43, TAF9, POLR3D, AGPS, KANSL2, KCNS3, CHAF1A, KCTD7, TTLL4, KLHDC3, MAK16, ATP1B3, CDKN1B, TOMM70, FUNDC1, ERAP1, DTNB, ITPKC, RABGEF1, ZNF75D, ACVR2B, ZNF436, RPL22L1, LAPTM5, EIF4E, FADS3, PHKA2, FHOD3, GPRASP3, PFKFB1, CXXC5, SPCS3, SELENOS, ACTR3, STIMATE, RECQL5, SDK1, TMEM38A, GPRC5C, CDK18, JAGN1, PSMG1, HS1BP3, UTP3, RXRA, C16orf86, ARK2N, P2RY2, SFPQ, TTC5, PTPN12, C2orf69, ATOSB, UBR7, MED25, DNAJC12, HERC4, ZMIZ1, ILF2, IL15, NAA15, MORF4L2, CTU2, KCTD5, TTC9, VRK1, VARS1, SBK1, PLXNA2, CHCHD4, MSN, CASQ2, PCMTD1, ING2, ANKZF1, PDK2, BAG3, ARL10, DPY19L3, RAB12, SLC52A2, SIRT4, PDLIM3, PINX1, RPA1, PLPP1, SLC35F6, CCDC86, E2F4, EIF2AK3, SH2D1B, CLK1, WDR46, FAM222A, FTL, ATXN1L, COCH, ARMCX1, EEF2K, TMX2, RRP1, ADGRD1, S100A16, TPPP2, SESN2, ZNF697, VPS54, FBXL4, IGSF9B, TOMM34, JAK2, HOXA11, MFGE8, MACF1, ZNF808, DHX37, BOP1, TXNDC16, GFOD2, UTP4, MICAL2, PAX3, MTPN, MAML3, SLC45A4, MSANTD3-TMEFF1, RHBDF1, COQ8A, UBE2N, LRSAM1, RPE, SLC8A3, SLC37A4, DENND5A, RRP9, CTDSP2, FILIP1L, TMT1A, MBNL2, CCHCR1, BCCIP, IL17D, TGIF1, PERM1, PRPF19, ACACA, ABHD3, ARHGAP28, RNF6, PEG10, FAM220A, PLIN4, ANXA2, GLCE, PAFAH1B1, PSME4, TP53BP2, SNAPC5, RCC2, MYC, CEBPG, TMEM214, ATP6V0A2, MPPE1, SSH1, LMNA, ZNF772, PEX11A, SMIM12, FADS1, GLRB, MRTFA, RUSC2, HDAC4, ARHGAP1, UBIAD1, P4HA2, RAP1A, PPM1B, ETF1, PDSS1, ARHGAP18, MLIP, YBX2, OSBPL2, VEZF1, ALDH5A1, GDNF, ATP1A2, NPR3, TWSG1, CUL1, EIF3J, SESN1, SNRPA1, JUND, HSPA5, TEF, PGM2L1, RNF185, C4orf46, NAA25, ZNF579, TBCA, NRAP, TBL2, SLC16A7, PER3, TARS2, TECRL, XPOT, TUBB2A, PARP10, NIPA2, CNTLN, TRAFD1, PSTK, PANK3, SMS, SPAST, PPAN-P2RY11, STK16, HMCN2, LAMC1, OSGEPL1, ALYREF, ST8SIA4, A4GALT, ATP2B4, ZNF385B, ACSS3, FKBP1A, DCAF16, MAP2K1, JMJD7-PLA2G4B, MYO18B, RAI2, PARD3, ITGA3, DTNBP1, ADAMTSL5, RNF34, USPL1, OSBPL9, DMXL2, AMDHD2, PLAGL2, ACSF2, KPNB1, CPEB4, KLHL21, GNAQ, DHX33, UBTD2, TRIM27, PWWP3B, KIFC3, CARF, PPP2R5B, DDX21, EXOC2, CD274, MAFA, ZNF680, COQ10A, TRAF2, APEX1, DDX56, DDIT4L, GYG1, LHFPL5, TNS3, PTPN21, DEPP1, FIGN, ATG4A, PPP1R15A, BLOC1S4, MAP3K8, MAP3K9, FRAT1, TMEM9, RANGAP1, RBMS3, UCHL3, TSC22D1, LRRC20, MTUS1, WDR12, MAFK, PSMD11, OBSL1, TSEN54, TEAD1, SLC20A2, ENO1, BLTP3B, CD36, DDX39A, CA14, PJA2, MFHAS1, ZNF821, PEDS1, BLOC1S3, PLBD1, FUBP1, PXN, CLCN5, SMARCA4, ARMCX6, HDAC2, AMMECR1L, ANKRD13A, SRSF8, ANO6, SRRT, NCOA1, ZNF136, PXDC1, TPCN1, FAM217B, OTULIN, AMACR, GLRX3, ERBB4, LAMB2, BCAS2, CSNK1G3, PRDM15, WDR45B, PLEKHM3, EIF5, SSBP3, CTXN3, PTEN, TMEM233, ACTA2, HIP1R, CARD19, JADE1, SYT7, ALS2CL, ADAM17, MAST4, CACNA1S, FRK, YARS1, SH3BP5L, COL4A5, PLOD3, DNAJB4, SLAIN2, LRRC8B, TTC4, RNPC3, PYCR1, SH3BP1, TTI2, ZNF485, COQ10B, YAF2, PLIN3, ENTR1, FAM161A, SORBS3, OGT, SNTB2, XIAP, MIDN, RPP25L, CLK4, PLA2G4B, ATG3, TPPP3, PREPL, HM13, SLC7A2, YWHAG, DENND5B, PTGIS, GCLM, SUOX, HTRA3, TUBA1B, SRSF10, SLITRK4, PRNP, CDH15, PPP1R10, ABCC9, ARHGAP5, TRABD, LBX1, BCO2, MCM2, HNRNPR, TRIM54, SEC61A1, RASAL2, SLC39A7, CYP4B1, FAM117B, LRRC14B, SF1, CYTH1, TTC28, KLHL25, TSC22D2, RBM43, GNAL, SRSF6, HIVEP1, PCYOX1, HIPK1, ARHGEF9, RICTOR, ZMPSTE24, PPM1K, SNRPD1, NBAS, GADD45B, CCDC13, FZD9, STRN4, SLC45A3, NUDT12, STAT3, HOXA7, NUP188, GREM1, ATOSA, SCHIP1, SMAP2, CCT5, ARHGEF3, PRKAA2, PURB, FLII, RNF122, CHPF2, FASN, LRRK2, MRTFB, LYVE1, AMD1, MYO5C, CDKL3, MN1, ADAMTS1, C11orf71, PRRG1, AHSA1, ALG3, RERE

Column: aging-09-1096-s002.xlsx-Venn_genes-Elements_only_in_Old
Caption: genes involved in muscle protein metabolism are blue. The Venn Diagram (F) shows transcripts (**Supplemental Table 2**)
Genes (14): CD160, ZNF418, MSS51, MAST3, C14orf180, UBC, IRX3, TFRC, CYCS, GADL1, NOTUM, MAP3K5, XYLT1, MGST1

Column: aging-09-1096-s002.xlsx-Venn_genes-Elements_only_in_Old_n3-PUFA
Caption: genes involved in muscle protein metabolism are blue. The Venn Diagram (F) shows transcripts (**Supplemental Table 2**)
Genes (43): MYH4, HBP1, MLF1, PHOSPHO1, SPTBN4, PPP1R3B, FKBP2, NOS1, INPP5J, DOP1B, INKA1, MET, PBX3, PRKAG3, BMP6, CENPQ, CALML6, IER5, NR1I3, MYLK4, PRODH, C1QTNF6, MRPS12, FRZB, LSMEM1, DUSP1, TEX2, ZNF711, RGS10, TOMM40L, SLC37A1, MMD, CXCL9, IGSF11, PROX1, TBC1D4, AGBL1, SH3RF2, SPON2, SRPX2, CALM1, TAL2, HOOK2

Column: aging-09-1096-s002.xlsx-Venn_genes-Common_elements_in_Young_and_Old
Caption: genes involved in muscle protein metabolism are blue. The Venn Diagram (F) shows transcripts (**Supplemental Table 2**)
Genes (121): SLC39A10, DNAJA1, NFIL3, IDI1, GAREM2, WSCD1, CYLD, LGR5, PNPLA8, TMEM263, GTF2IRD1, TSC22D3, CEP170B, AKR1C1, GPT2, PFKFB4, DYNLT1, ASB5, OTUD1, ZNF367, SS18L1, LARP4, PIK3IP1, DCAF13, ARHGEF37, JUP, SGK1, PPFIBP2, SYBU, GPSM2, NIFK, NDUFAF4, FAM174A, IVNS1ABP, STK17A, CCT6A, KIAA1671, VLDLR, HSPA4, SRPK1, ACOT9, SATB2, CNIH4, LRRC30, SCN2B, XIRP2, SIK1, CTNNAL1, DBNDD1, ODC1, PDGFA, MIMS1, DNASE2, GRAMD1B, TSPAN5, FAM13C, PNO1, PAIP2B, RCAN1, ABCA1, FAAH, PDCD11, RUNX1, DAPK2, APCDD1, EFR3B, SMPX, DSEL, WDR62, ATP1B4, ERO1A, HSP90AA1, SOX13, TRIM7, GDPD5, ATP2A2, PIM1, WDR1, SNAPC2, TSPOAP1, CCN1, MEST, LIMS1, HNRNPAB, DNAAF9, PTK2B, PVRIG, PLXNC1, SH3BP5, REEP2, ZBTB16, SLC25A34, EIF4A1, GLRX2, CCDC39, CAMK2D, KLF15, SLC43A1, CNTFR, UCK2, BIRC3, SLC25A33, TENM3, IL31RA, LDLR, ATP1A1, KPNA1, KCNB1, FSD1L, PLEKHA1, CTPS1, TNFAIP3, CCT2, HERC6, GNL3, TMEM108, SLC38A1, MRM1, EGR1, RNF115, ACSL4

Column: aging-09-1096-s002.xlsx-Venn_genes-Common_elements_in_Young_Old_and_Old_n3-PUFA
Caption: genes involved in muscle protein metabolism are blue. The Venn Diagram (F) shows transcripts (**Supplemental Table 2**)
Genes (264): DEPTOR, NR4A3, RHOBTB1, NME1, RORC, CEBPB, BARD1, CAMKK1, NPAS2, TGFB2, ACSBG1, ENAH, METTL1, DPH2, HJV, CMC2, HCN1, ABTB2, PVR, C8orf58, ST3GAL6, CRYAB, ANK3, TUBA8, ACTC1, SIPA1L2, TENT5C, THOC6, MAP3K15, RCSD1, TP53INP2, TLE1, TIMCC, RAB3IP, RAB15, PPARGC1B, TFEB, KBTBD8, TXNIP, MT1E, AMOTL1, PHLDA3, SMC5, FOXO3, CCDC136, BCAR3, TMT1B, KLHL34, MID1IP1, TRIB1, VSIG10, MYH9, CCDC152, SLC38A4, SRPRB, SELENOP, TRAF3, SPX, GPIHBP1, ATP2B2, HOXA4, ABHD2, ABCC6, EGLN3, HSPA1L, TMEM135, NREP, FNBP1, HSPA1A, BMAL1, HSPB7, CENPN, GAB1, AMPD1, HSPE1, LMO1, BEND3, PEX26, KCNQ4, UGT3A1, MSTN, PHLDA1, PLA2G4F, HPN, CHAD, CIMIP2A, WIPF3, ATF3, CSPG4, PPP1R14B, SPIRE1, ASB4, GADD45G, TNFRSF12A, DYRK1B, IFRD1, RASSF5, HSPH1, ARRDC2, NPHP1, ST8SIA5, SLC16A1, ITIH4, ZNF469, RRAS2, RHOB, SPOCK1, GRAMD2B, IDH3A, TOB2, PRKCE, PFKFB3, AMPD3, PDE11A, RUBCN, ASB15, RELB, STRN, HIVEP3, ATP13A3, PTPRJ, PRPH2, VGLL2, SLC27A4, NUDT4B, ABCC1, GRK4, AMPD2, GSDME, HERPUD1, SLC36A1, CXCR6, FLNC, MYLK3, HSPA1B, DIXDC1, PHKG1, IL12RB2, CHRNA10, HPCAL4, ITIH6, TUBA4A, LDAF1, LARGE1, CREB5, SLC7A1, EHD1, IL18, RRS1, RRP12, SLC16A3, ANKRD1, SOCS7, NR1D1, XIRP1, GFOD1, B3GALT1, PLEKHO1, AMOT, IFIT1, TUBB4B, SMTNL2, RFTN1, LRFN4, PLEKHF1, MAP2K3, CALU, NT5DC3, ENDOD1, DIAPH1, CDKN1A, KY, COLQ, ITGAV, TIMP1, MYLK2, LIN9, THBS1, MOB3B, NRG4, PAQR9, COL28A1, P2RX5, MUSTN1, ANKRD2, FRAS1, YPEL1, RNF150, SEC14L5, SPTSSA, HSPA12A, DDX11, MYBPH, LMCD1, CSRP3, NUDT4, PPFIA4, DUSP8, ADIPOR2, ZNF774, MAP2K6, COL4A3, OSGIN1, NMRK2, PPDPFL, THSD4, SHB, SLC38A3, EPHB1, GHR, CHST3, PITX3, ART5, COL4A4, STIMATE-MUSTN1, DDIT4, SNN, KLF13, USP6, CD151, CMBL, NEK10, STIP1, TESK2, CDC37L1, CLCN1, HSPB1, TSPAN8, TEP1, CNKSR2, SCD, SLC25A15, TMEM52, PRKAG2, PANX1, SUMF2, VEGFA, ART1, COMTD1, AUTS2, INPP4B, ABCG1, AEN, ARHGAP24, LMOD1, MTFP1, MT1X, PPP1R27, UNC13C, TIGAR, NANOS1, HSPD1, AQP4, CBFB, USP28, TMEM43, KLHL33, DUSP14, DNAJA4, KLHL40, TNC, SLC43A2, LYAR, FYTTD1

Column: aging-09-1096-s002.xlsx-Venn_genes-Common_elements_in_Old_and_Old_n3-PUFA
Caption: genes involved in muscle protein metabolism are blue. The Venn Diagram (F) shows transcripts (**Supplemental Table 2**)
Genes (19): CACNG1, GDA, KLF10, ZFP36, TUBG1, CNN1, CEBPD, ARRDC3, SACK1G, ARHGAP11B, SLC14A1, PKMYT1, LRRC56, SERPINI1, HMOX1, PAQR4, THRSP, SPSB1, LAMB3

Column: aging-09-1096-s002.xlsx-Venn_genes-Common_elements_in_Young_and_Old_n3-PUFA
Caption: genes involved in muscle protein metabolism are blue. The Venn Diagram (F) shows transcripts (**Supplemental Table 2**)
Genes (80): SLC25A19, ZNF33B, TXLNB, LIPT2, ASB14, CREB3L4, CD38, SKIL, FKBP4, MIA2, SREBF2, CHAF1B, CIMAP1D, TOMM40, TUBA1C, CDCA7L, CDNF, PDZRN3, MPV17L2, ANKRD52, GALE, MROH7, CHORDC1, ITGA7, CIROZ, RPS6KL1, CLASP2, CD276, MYH1, BCL2, PITX1, MRPL4, ATP6V0B, MPP7, LRP4, CRIM1, SELENON, FAM76A, PRKCA, MYOM3, PYGO1, CYP4X1, RSPO3, SLC30A1, JMJD6, AGMAT, RORA, KPNA2, P2RY1, RBM20, ANKRD13B, SMCO1, PLCL1, NUSAP1, TRAF7, GREM2, TTC39B, GPD2, CCDC110, UNC13B, PRR16, RAPGEFL1, SLC22A5, ADAM23, SGCG, KBTBD13, SLC12A4, ACTN3, NCOA3, HYOU1, PGBD5, SOX6, DDI2, CDK2AP2, ATP2A1, FAM131B, WDR4, SLC12A6, OSBPL7, ZC3H6
